Paper: PMC7906164 (part 1 of 3)
Gene lists read by software from the paper's tables and supplementary files (Rummagene). Names were converted to human gene symbols, whatever the organism studied; row order is not kept.

Column: aging-13-202417-s003.xls-Supplementary_Table_2-Supplementary_Table_2_Detailed_lists_of_the_intersection_genes_of_the_selected_modules
Caption: that correlated with tumor traits through co-expression network were also overlapped (Figure 3B and **Supplementary Table 2**)
Genes (550): ABHD12 ABRAXAS1 ACADSB ACD ACYP1 ADA ADCY7 ADGRB2 ADHFE1 ADPRM AGO2 AKAP11 ALKBH8 AMDHD1 AMIGO2 AMN1 ANGPTL1 ANKRA2 ANKRD17 ANKRD22 ANKRD49 APH1B AQR ARFGEF1 ARGLU1 ARHGAP5 ARHGEF28 ARID4A ARL14EP ARMC1 ASAP1 ASAP3 ASCC1 ATG9A ATOH8 ATOSA AZGP1 AZI2 BARD1 BAZ2B BBS10 BBS4 BEND5 BEX1 BEX2 BLTP2 BOK BOLA3 BRD3 BTBD6 BTBD8 BTC BTG2 C10orf143 C15orf40 C16orf89 C19orf33 C1orf174 C1orf52 C2orf68 C8orf82 C9orf40 C9orf72 CACHD1 CAMLG CAPZB CCDC110 CCDC121 CCDC148 CCDC43 CCDC88A CCNJ CCNYL1 CCSER1 CD200 CDC27 CDCA7 CDH2 CDK6 CEACAM21 CECR2 CELF5 CENPM CFAP410 CFH CGRRF1 CHD4 CHGB CIRBP CLDN8 CLK4 CLN5 CLTRN CNTN3 COA5 COBL COQ10A COQ8A COX11 CREBBP CREBZF CSNK1G1 CSRNP1 CSRNP2 CTDNEP1 CUTC CWF19L2 CXXC4 CYBRD1 DACT2 DCP1B DCUN1D4 DDB2 DDIAS DDIT3 DDIT4 DDX6 DENND6A DFFB DIDO1 DMTF1 DNAAF10 DNAJA2 DNAJC27 DNAJC30 DORIP1 DPP7 DTWD1 DUSP23 DUSP28 DXO DYNC2LI1 EEF1AKMT2 EEF2KMT EGLN1 EIF1AD EIF2AK1 EIF2D EIF5A EIF5B ELF2 EN2 ENOPH1 ENTPD3 EPC1 EPHX2 ERAP1 ERBIN ESF1 ESM1 ESRP1 ETAA1 ETV5 EVC2 EXD2 EXOC1 EXOSC8 EXT1 EXTL2 F3 FAM13C FAM169A FASTKD2 FBXL16 FCHO2 FDXACB1 FGFBP3 FKTN FLRT1 FLT1 FOS FRK FSTL3 FUBP1 FYB2 GABRP GAS7 GASK1B GATAD1 GGTA1 GLRB GLT8D1 GLTP GMFB GNG7 GPALPP1 GRAMD1C GSTT2 GTF2E2 GUSB H2AC17 HACE1 HAL HAPLN1 HCFC2 HECTD2 HEY2 HMGCS1 HSPA4L HSPB8 ICE2 ID2 ID4 IER5 IFT20 IGDCC3 IGF2BP3 IKZF5 IL1R1 IL1RAP IMPA1 INA INSIG1 ITCH JADE1 JAZF1 JUNB KANSL1L KAT2B KCNC4 KCNH8 KCNIP4 KCNMB2 KCNN2 KIAA1328 KIF21A KLF16 KLHDC1 KLHDC2 KLHL7 KPNA5 KRABD1 LCA5 LETMD1 LIAS LIPT1 LMAN2L LMNA LNP1 LNX1 LOC100129098 LOXL4 LYPD6 LYPLAL1 LYSMD3 MACIR MAN2B1 MAP3K2 MAP3K20 MAPK1 MAT2A MBIP MBLAC2 MCU MCUB MED17 METTL1 METTL25 METTL3 MIB2 MICA MICALL1 MIER3 MIGA1 MINDY3 MLEC MMUT MOB3B MORC3 MOSPD3 MPHOSPH8 MPHOSPH9 MTERF4 MTF1 MTPAP MTX3 MUTYH MYO9A MYRIP NAP1L2 NDST2 NETO2 NICN1 NIPA1 NME3 NOL8 NOTCH3 NPRL2 NR1H2 NR3C2 NRAS NSMCE4A NTN4 NTN5 NUDT12 NUDT6 NUMA1 NUP153 OGG1 ORC6 OSBPL9 OSGEPL1 OXLD1 P2RY1 P3H4 PABPC4L PACC1 PAIP2B PARP16 PARP8 PCDH7 PDCD4 PDE12 PDS5A PEX1 PEX11A PGAP1 PGAP3 PHF21B PIAS1 PIAS2 PIGH PIGL PIGV PIK3R3 PKDCC PLA2G6 PLBD2 PLCD1 PLOD2 PLS1 PMM1 POLI POLR2B POLR3H POU2AF3 PPIL3 PPIP5K2 PPM1A PPM1B PPM1M PPP1R14B PPP1R35 PPP2R2A PRICKLE2 PRIMPOL PRPF40B PSMA4 PTGR2 PTPN11 R3HDM1 RAB28 RAB33B RAB35 RADIL RAF1 RAI2 RASGRF2 RBL2 RBM4 RBM43 RBPMS2 RC3H2 RFNG RGS7BP RHOT2 RIT1 RNASE4 RNASEH2B RNF180 RPL10L RPL31 RPP25 RPP30 RPS28 RPS6KA5 RUSC1 S100A11 SAC3D1 SACM1L SALL1 SAMD1 SARM1 SAT2 SCRN2 SDR39U1 SEC22A SEC62 SENP6 SENP7 SESN2 SETD6 SF1 SFT2D2 SFTPD SFXN2 SH3GL1 SHLD2 SHPRH SIDT2 SIK1 SLC10A4 SLC1A1 SLC25A1 SLC35A1 SLC35B3 SLC38A1 SLC52A2 SLITRK6 SMAD9 SMURF2 SMYD5 SNX10 SOX4 SP4 SPATA20 SPICE1 SPMIP4 SPSB3 SPX SRP19 SRSF10 SRSF6 STK32B STMN3 STRADB STX16 SURF1 SWSAP1 TARS3 TBC1D15 TBC1D22A TBC1D31 TBC1D32 TCEA3 TEDC2 THAP2 THAP6 THUMPD1 TIAL1 TIMM9 TLCD1 TMCO6 TMEM161A TMEM170B TMEM220 TMEM245 TMEM25 TMEM42 TMEM65 TNNI3K TOB1 TOR1A TPST2 TRIM45 TRMT10A TRMT13 TSC22D1 TSPAN31 TSPOAP1 TTC31 TTC32 TTYH2 TUBE1 U2AF1L4 UBA1 UBASH3B UBE2QL1 UQCC1 UQCC6 USP3 USP30 USP45 USP51 VAMP8 VARS1 VIRMA VPS36 VPS37C VSIG2 VWA5A WBP2NL WDR37 WDR48 WDR5B WDR86 WIF1 XPC XPOT YAE1 YPEL3 ZBED11 ZBED5 ZBTB11 ZBTB26 ZC2HC1A ZC3H12B ZC3H12C ZC3H6 ZCWPW1 ZDHHC15 ZDHHC2 ZFAND2B ZFAND3 ZFP36L2 ZFP37 ZFP92 ZKSCAN4 ZMAT1 ZNF14 ZNF140 ZNF148 ZNF200 ZNF214 ZNF222 ZNF226 ZNF25 ZNF253 ZNF273 ZNF329 ZNF33B ZNF347 ZNF404 ZNF415 ZNF439 ZNF45 ZNF485 ZNF502 ZNF548 ZNF550 ZNF555 ZNF559 ZNF564 ZNF594 ZNF599 ZNF608 ZNF623 ZNF626 ZNF658 ZNF677 ZNF680 ZNF691 ZNF711 ZNF776 ZNF784 ZNF791 ZNF837 ZNF853 ZRANB2 ZSCAN30

Column: aging-13-202417-s003.xls-Supplementary_Table_2-Unnamed_1
Caption: that correlated with tumor traits through co-expression network were also overlapped (Figure 3B and **Supplementary Table 2**)
Genes (703): ABCA6 ABCC4 ABL1 ABLIM3 ACADL ACE2 ACKR1 ACSS3 ACTB ACTC1 ACTMAP ADD1 ADGRG1 ADGRL1 ADIPOR1 ADK ADM ADNP2 ADRB2 AFG2B AGMAT AGR2 AGTR1 AHR AKAP17A ALAS1 ALDH1A1 ALDH3A2 AMPD2 AMPH ANXA3 ANXA4 ANXA5 AOC3 AP1S1 AP5S1 APBA3 APBB1 APOB AQP1 ARHGAP6 ARHGEF10 ARHGEF15 ARID3B ARID5B ARMCX4 ARSF ASB1 ASPH ATG14 ATIC ATP2B4 ATP5F1A ATP6V1A ATP8B2 ATRNL1 AURKAIP1 B4GALT6 BACE1 BCAR3 BCCIP BCL2L13 BCL6 BEX4 BHLHE40 BLCAP BRCC3 BSDC1 C11orf21 C19orf73 C22orf31 C5orf15 C6orf47 CA2 CACNA2D2 CACNB2 CALCRL CAMK1D CAPN3 CAPN6 CAPRIN1 CARMIL1 CASKIN2 CAV2 CAVIN3 CBFA2T3 CCDC51 CCDC6 CCL21 CCND2 CCT7 CDC34 CDC42BPA CDHR1 CDKN1A CENPU CEP295 CERK CFAP69 CGREF1 CHCHD2 CHRD CHRDL1 CHRM3 CLDN5 CLDND1 CLEC1A CNNM4 CNOT9 COA4 COBLL1 COL16A1 COL21A1 COLEC12 COLQ COQ9 CROT CRTAP CRY2 CSPG4 CSRP1 CSTB CT55 CTDSP2 CTIF CTNNA1 CX3CR1 CYB5R4 CYC1 CYLD DARS2 DBI DCLK2 DEPP1 DES DGKD DHRS11 DIABLO DIXDC1 DLAT DMAC2L DNAAF1 DNAAF5 DNAJA3 DNAJB14 DNAJB5 DNAJC13 DNPH1 DOCK1 DOCK3 DOLPP1 DPP4 DUS1L DUSP9 EAF2 EDC4 EFCAB14 EFCC1 EFNA3 EIF4EBP1 EMC8 EMCN ENDOU ENOX1 ENPP1 EPHA1 EPHB3 EPS8L3 ERG ERO1A ERP29 ETFA EVA1B EXOC5 F12 FABP3 FADD FADS2 FAM110B FAM120A FAM193B FAM20B FBLN2 FCER1A FDPS FDXR FERMT2 FEZ1 FEZ2 FGF7 FHIP2B FHL1 FLNC FOXF1 FOXJ1 FOXN3 FRY FTL GABARAPL1 GAK GALC GALE GALNT12 GALNT6 GAR1 GATA3 GATA6 GDF5 GDPD2 GEMIN6 GFPT2 GGCX GJA4 GJC1 GLI2 GLRX3 GMPR2 GNAI3 GNAZ GNG4 GNRH1 GON4L GPN2 GPR153 GPR21 GREM2 GRK3 GRM8 GRPEL1 GSK3B GSPT1 GSR GSTP1 GTF2IRD1 GUCY1A2 GUCY2F GUF1 H2AC25 H2BC3 HAND2 HBP1 HCAR3 HDGFL3 HEMK2 HEXIM1 HIGD1B HMBOX1 HMGA2 HMOX2 HOXB13 HSD17B6 HSP90B1 HSPA12A HSPB3 HSPB7 HSPE1 HTATIP2 HYAL1 HYI IARS2 IFI16 IL13RA1 IL27RA IL33 IL6 IMP4 ING1 INPPL1 IP6K1 IRAK3 IREB2 IST1 ITGA7 ITGA8 ITGA9 ITGAE ITGB1BP2 ITIH5 ITM2C JAKMIP2 JUP KANK1 KANK3 KBTBD11 KBTBD2 KCNAB1 KCNB1 KCND3 KCNE4 KCNK1 KCNK3 KCNK5 KCNMB1 KCTD2 KIF2A KIT KLF10 KLF8 KLF9 KPNA1 KRT6B LAMA4 LAMB2 LARP4B LAT LDB1 LDB3 LDOC1 LHX6 LIG4 LMCD1 LRRC8B LTBR LYSET LYVE1 MACF1 MAGOHB MALT1 MAP3K4 MAP4 MAPK13 MAPRE2 MBNL1 MCAT MCOLN1 MDH2 ME2 MEOX1 MEOX2 MEPE METTL13 MFAP5 MGST3 MIA3 MMP1 MMP19 MMP28 MNS1 MPC2 MREG MRPL12 MRPL15 MRPL23 MRPL24 MRPL33 MRPL39 MRPL42 MRPL58 MRPS33 MRPS35 MRTFB MS4A2 MT1E MT1H MT1M MT1X MT2A MTA1 MTF2 MYC MYH11 MYH3 MYH9 MYL5 MYOZ1 MYOZ2 NAA40 NAB1 NACC2 NBEAL2 NBN NCSTN NDC1 NDRG1 NEU1 NFASC NFE2L3 NFYA NHERF1 NLGN1 NLRP2 NMB NOD1 NOTCH4 NOVA1 NPFF NPIPB15 NPTN NQO2 NRIP2 NRSN2 NRXN2 NSDHL NSUN6 NT5M NUDT1 NUDT11 NUDT18 NUDT21 NUDT4 NUP62CL NXF1 NXT2 OPLAH OSBPL11 OSBPL8 OSTF1 P3H3 P4HTM PAFAH1B3 PAK1 PAK3 PALMD PAPPA PARP4 PCCB PCDHB3 PCDHGA8 PCSK7 PDE1A PDE6D PDE8A PDK1 PDLIM3 PDLIM4 PDP1 PECAM1 PEF1 PEG10 PENK PER2 PEX26 PGF PGK1 PGLYRP1 PHACTR1 PHF2 PHYHIP PI4KA PIGF PKIG PKP4 PLGRKT PLIN1 PLK3 PLP1 PNPO PNRC1 PODNL1 POLR2F POLR2L POLR3K POMGNT1 POPDC2 PPARGC1A PPFIA3 PPIH PPME1 PPP1R12B PPP1R3C PPP6R3 PRDM1 PRDM2 PRDX1 PRELP PRKCD PRKDC PRKG1 PROCR PRRG2 PSENEN PSMA3 PSMA5 PTDSS1 PTGIS PTPRB PTPRN2 PTPRS PUDP PXMP4 PYCR3 PYGM RAB11FIP1 RAB23 RAB5A RABEPK RABGAP1L RAD50 RAD54L2 RAI14 RANBP9 RASGRP2 RBBP7 RBBP8 RBFA RBKS RBM7 RCAN3 REC8 RELN REXO2 RFX5 RHBDD3 RIMS3 RIPK2 RIPOR2 RITA1 RNASE1 RNF113A RNF125 RNF44 RNPEP RPE RTCA RUNDC3B RUSC2 RUVBL1 RYR1 RYR3 S1PR1 SAMHD1 SAP130 SAP30BP SART1 SCN3B SCRG1 SDC1 SDHC SEC23IP SEC31A SELP SEMA4A SERINC1 SERPING1 SH2B1 SH3BGRL SHH SHISAL1 SHTN1 SLC10A3 SLC13A4 SLC16A2 SLC18A2 SLC1A3 SLC22A3 SLC25A11 SLC25A40 SLC27A2 SLC27A5 SLC31A1 SLC35F2 SLC4A3 SLC66A2 SLC8A2 SLCO2A1 SLIRP SMAD2 SMC6 SMPD2 SMYD2 SNAP91 SNCA SNRNP25 SNRNP35 SNRPA1 SNRPF SNW1 SNX2 SNX7 SORBS1 SPA17 SPCS1 SPCS2 SPECC1L SPR SPRING1 SPRY1 SRRD SRSF4 ST3GAL2 STC1 STK38L STX18 STX2 SUSD5 SYK SYN1 SYNC SYNPO SYNRG TACC1 TACO1 TACR2 TAGLN2 TAL1 TARBP1 TBCEL TBL1X TBXAS1 TCEAL1 TCEAL2 TCF7L2 TCP11 TDO2 TECR TENM1 TENM4 TENT5C TET3 TFIP11 TGFA THADA THBS4 THNSL2 THOP1 THRAP3 TIMP2 TIMP3 TIMP4 TINF2 TLN2 TLR3 TMED5 TMEM100 TMEM14B TMEM33 TMEM41B TMEM47 TMX1 TNFRSF10B TNNT3 TNS1 TOM1L1 TOMM34 TOP1 TPD52 TPGS2 TRAF3 TRAPPC12 TRAPPC2L TRIM16 TRIM9 TRPC6 TRPM2 TRPM3 TSPAN2 TSPAN5 TSPAN6 TTC39A TTLL12 TTLL4 TUBB2A TUFT1 UBE2D4 UBE2J1 UBE2N UBFD1 UBL5 UBQLN4 ULK1 UQCRFS1 URB1 UROD USH1C USP2 UST VANGL1 VAT1 VAV3 VCP VDAC3 VEGFA VGLL3 VGLL4 VPS13D VPS8 WASF2 WASHC5 WDR18 WNT5B YBX3 YIPF3 YWHAH ZBED1 ZBTB43 ZC4H2 ZDHHC7 ZFPM2 ZHX3 ZNF135 ZNF211 ZNF26 ZNF350 ZNF354A ZNF385D ZNF423 ZNF446 ZNF552 ZNF611 ZNF669 ZNF839 ZNF862 ZSWIM8

Column: aging-13-202417-s003.xls-Supplementary_Table_2-Unnamed_2
Caption: that correlated with tumor traits through co-expression network were also overlapped (Figure 3B and **Supplementary Table 2**)
Genes (615): ABCC3 ACSL1 ADAM12 ADAMTS1 ADAMTS9 ADISSP ADRA2A ADRA2C AHDC1 AKAP13 ALDH1A2 ALDH3A1 ALDH3B2 ALPP ALS2CL ANK2 ANKRD28 AOC1 AP1M2 AP2S1 APOBEC3C APOC1 APOL1 AQP5 AR ARB2A ARHGAP17 ARHGEF16 ARHGEF40 ARHGEF6 ATF3 ATN1 ATP1B2 ATP2C2 AXL B3GNT3 BAG2 BCHE BDKRB2 BIK BMP1 BSPRY BST1 BUD23 C11orf24 C1QTNF1 C1orf54 CACNA1D CACNA1H CACNB3 CADM1 CAMK1 CAP2 CAPG CAPRIN2 CARD10 CBR4 CC2D1A CCNL2 CD248 CD34 CD47 CD55 CDC50B CDCP1 CDH3 CDH5 CDK14 CDK18 CDK2AP2 CDO1 CENPT CEP15 CFB CHGA CHI3L1 CHKA CHST12 CHST15 CHST7 CHSY1 CIB1 CIDEB CILP CLDN3 CLDN4 CLEC11A CLIC2 CLIP2 CNN2 CNPPD1 CNTLN CNTNAP1 COL14A1 COL1A1 COL1A2 COL4A1 COL4A2 COL5A2 COL5A3 COL6A2 COL7A1 CORO1B CP CPE CRABP2 CRMP1 CRTC3 CRYAB CRYZL1 CSGALNACT1 CSNK2A2 CST6 CTPS2 CTSH CTSV CTSW CXCL1 CYBA CYP46A1 CZIB DACT1 DCAF11 DDAH2 DDR2 DENND2D DEXI DHRS3 DIO2 DIP2C DLG3 DLG5 DMPK DMTN DNAJC22 DNASE2 DNM1 DOK5 DPP3 DPYD DSE DUSP1 DUSP10 DYNC2H1 DZIP1 ECEL1 ECM1 EDNRA EFNA1 EGLN3 EGR2 EHD3 ELF3 ELN ELOVL4 EML1 EMP3 ENG ENO2 ENPP4 EPB41L3 EPHX1 EPM2AIP1 EPN3 EPOR EPS8L2 ERBB3 ETHE1 EXOC3 F11R F13A1 F2RL1 FAM114A2 FAM117A FAM50B FAP FARSA FASN FAT4 FBXL6 FGD1 FGF1 FGF13 FGF18 FGFR1 FJX1 FKBP5 FLOT2 FN1 FOXG1 FRZB FSTL1 FXYD1 FYN FZD4 FZD5 G0S2 GALNT14 GALNT3 GARRE1 GBP2 GCHFR GCNT1 GDF15 GIMAP6 GIPC1 GJA1 GLDC GLIPR1 GMDS GNLY GPR137B GPRASP1 GPRC5C GPX1 GPX4 GRB7 GREM1 GRHL2 GRK5 GSPT2 GSTM5 GYPC HCK HDAC4 HERC1 HERC5 HGSNAT HK2 HOMER2 HOOK2 HOPX HOXA10 HOXA11 HOXA5 HOXB2 HOXB3 HOXB5 HOXB6 HOXB7 HRH1 HSPA2 HTR1E HTRA1 ICAM2 IER2 IER3 IFITM2 IFITM3 IGSF3 IL11RA IL15 IL15RA IL17RB ILK INAVA INHA INPP1 IP6K2 IRF6 IRF8 IRS1 ITGB5 ITM2A JCAD JMJD1C JPT1 KCNN4 KCTD12 KDR KLF11 KLF2 KMO KRT18 KRT23 KRT8 KYAT1 LAMB3 LAMC2 LAMC3 LARP6 LCAT LEFTY1 LGR5 LHFPL2 LLGL2 LONRF1 LPAR1 LPAR3 LPIN1 LRRC17 LRRC61 LTBP2 LY75 LZTR1 MACF1 MAF MAGED2 MAGEL2 MAGI2 MAMLD1 MAN1A1 MAP4K5 MAP7 MAPK8 MAPKAPK3 MBOAT2 MCF2L MDFIC MECP2 MED12 MED13 MEF2A METTL22 MGP MGRN1 MICAL1 MICAL3 MISP MITF MME MMP11 MMP14 MMP26 MMRN1 MNX1 MPHOSPH10 MPHOSPH6 MPP1 MSLN MST1R MSX2 MTR MUC4 MUC5AC MVD MVP MYL9 NAA16 NAALADL1 NADK NBEA NDRG4 NEDD4 NEFM NEK9 NFE2 NFIL3 NID1 NID2 NINJ2 NISCH NLGN4X NPIPA1 NPY1R NQO1 NR2F1 NR2F6 NR3C1 NREP NRG2 NRP1 NT5C2 NTRK3 NUAK1 NUPR1 NYNRIN OGFOD1 OLFML2B OXCT1 P2RY14 P3H1 P4HB PAEP PAGR1 PALLD PALM PAN2 PAQR4 PARM1 PARP6 PAX6 PCOLCE PCSK5 PDIA4 PDS5B PDZD2 PDZK1IP1 PELI2 PER3 PFKM PGAP4 PGBD5 PGGT1B PGPEP1 PGR PHC2 PI4KB PIEZO1 PIGR PIM1 PIP5K1B PITPNC1 PITPNM1 PKD2 PKM PKNOX2 PLA2G7 PLAT PLEKHB1 PLEKHG6 PLPP3 PLXDC1 PLXNB1 PLXND1 PMEPA1 PNMA2 POLR1E PON3 POSTN PPFIA4 PPL PPM1F PPP1R12A PRAF2 PRAME PRKACB PRKAR2B PRKCQ PRKD3 PRR15L PRR7 PRRG4 PRRX1 PRSS12 PRSS22 PRSS23 PRSS8 PSD3 PSD4 PTCH2 PTGDS PTH1R PTPN13 PTPN6 PXDN QDPR QPCT QSOX1 RAB11FIP2 RAB17 RAB20 RAB25 RAMP2 RAP1GAP RAP2C RARRES1 RASAL1 RASL11B RASSF2 RASSF7 RBFOX2 RBM38 RBMS1 RECK REV3L RGS4 RGS5 RHBDF1 RHBDF2 RIPK4 RND3 RNF43 ROR1 RPRM RPS6KA1 RRAS RSBN1 S100A4 S100PBP SACS SALL2 SCD SCGB1A1 SCUBE2 SEMA4C SEMA5A SERPINH1 SETBP1 SETX SFN SFRP1 SH2B3 SH3BP5 SHC1 SHFL SIX1 SKIC8 SLC25A13 SLC2A6 SLC2A8 SLC35D1 SLC37A1 SLC39A14 SLC39A4 SLC7A5 SMAGP SMARCB1 SMARCC2 SMARCD3 SMG9 SMPDL3A SMPDL3B SNAI2 SNED1 SNX1 SORBS3 SORT1 SOX9 SPAG4 SPOCK1 SPTAN1 SPTBN2 SRF SRPX2 ST14 STAG1 STC2 STEAP3 STX6 STXBP2 STXBP6 SUPT7L SVEP1 SYNDIG1 SYNE1 SYT11 SYT17 TBC1D12 TBC1D2B TBC1D8 TCEA2 TERF2 TFAP2A TGFBI THBS2 THEMIS2 THSD7A THY1 TJP3 TLN1 TMC5 TMC6 TMEM120B TMEM158 TMEM45A TMEM8B TMOD1 TMPRSS2 TNC TNFAIP2 TNFSF14 TP53BP1 TPSAB1 TRABD TRAM2 TRANK1 TRIB2 TRIM25 TRIM31 TRIP6 TRPM4 TSPAN15 TSPAN4 TSPYL2 TTC28 TUBA4A TUBB4B TUBG2 TULP3 TXNDC15 U2SURP UCP2 UGGT2 VAMP2 VASH1 VAX2 VCAN VDR VEGFC VNN1 VPS13B VPS37A VTCN1 WASF3 WDR7 WFDC1 WFS1 WIPF1 WNT4 WNT5A WSB1 WWC1 WWC3 YIF1A ZBTB38 ZFTA ZNF189 ZNF248 ZNF324 ZNF337 ZNF516 ZNF580 ZNF587B ZYX

Column: aging-13-202417-s003.xls-Supplementary_Table_2-Unnamed_3
Caption: that correlated with tumor traits through co-expression network were also overlapped (Figure 3B and **Supplementary Table 2**)
Genes (1126): AARS2 ABCG4 ABHD5 ABR ACAP2 ACOT8 ACOXL ACTL6A ACVR1B ADA2 AFG2A AIF1L AKT1S1 AKT2 ALDH16A1 ALG3 ALKBH6 ANP32A ARFGAP3 ARHGAP11B ARHGAP19 ARHGAP23 ARHGEF26 ARHGEF38 ARL6IP1 ARL6IP5 ARSA ART5 ASB9 ASNSD1 ASPNAT ASTE1 ASTL ATAD5 ATL3 ATP13A3 ATP5F1B ATP6V0A2 ATP6V1G2 ATXN2L B3GNT9 B4GALNT4 BAZ1B BCAM BCAS2 BCAT2 BCL2L12 BCL2L15 BDH1 BEND6 BET1L BEX3 BLOC1S3 BLOC1S5 BOD1 BRAP BRD2 BRI3BP BRIX1 BSN BTD BUB1 BUB3 BUD13 BYSL BZW2 C1RL C2CD4B CA8 CABLES2 CAD CADM4 CADPS2 CARD6 CASP2 CBX1 CCDC142 CCDC15 CCDC150 CCDC18 CCDC42 CCDC50 CCDC77 CCDC8 CCDC97 CCNK CCT2 CCT4 CCT5 CCT6A CCZ1 CCZ1B CD44 CD59 CDC23 CDC42SE2 CDC5L CDCA7L CDK2 CDK4 CDKAL1 CDKN1C CDR2L CDV3 CEBPB CEBPZ CENPH CENPI CENPL CENPQ CENPU CENPV CENPW CEP72 CEP78 CEP89 CERS1 CFL1 CGAS CHAMP1 CHCHD3 CHCHD4 CHPF CHRNA5 CHTF18 CIT CLCF1 CLCN2 CLDN1 CLEC18A CLEC18B CLPB CLPTM1 CLSPN CMSS1 CNBP CNOT3 COA7 COG1 COLGALT1 COMMD2 COQ2 COQ3 COQ8B COX6B1 CPNE1 CPOX CPSF3 CPSF4 CPSF6 CPSF7 CPVL CRELD1 CRIP3 CRNKL1 CSE1L CSNK2A1 CSPG5 CSTF1 CSTF3 CTPS1 CTU1 CUL4A CUL7 CUZD1 CWC27 CWF19L1 CYB5D2 CYCS CYP27A1 CYP4V2 DAGLA DAXX DBF4B DBP DBR1 DCK DCLRE1B DCUN1D1 DCUN1D5 DDB1 DDX10 DDX18 DDX20 DDX23 DDX27 DDX28 DDX31 DDX39A DDX47 DEDD2 DEGS1 DEK DENR DEPDC4 DFFA DHX34 DHX35 DHX36 DHX37 DKC1 DLG1 DMAC2 DMWD DNAJB11 DNAJC19 DNAJC21 DNMT1 DNMT3B DNTTIP2 DONSON DPH2 DPM1 DROSHA DTYMK DUSP22 DUT DYRK1B E2F2 EBF4 EBNA1BP2 ECE2 ECH1 EEIG1 EFR3B EFTUD2 EGLN2 EID2 EID2B EIF2B1 EIF2B3 EIF2S1 EIF2S2 EIF3K EIF4A2 EIF4G1 EIF4H ELAPOR1 ELAVL1 ELOVL7 EMC1 EPHA6 EPN1 EPS8L1 ERAL1 ESR1 ESYT1 ESYT3 EXO5 EXOSC10 EXOSC2 EXOSC3 EXOSC5 EXOSC6 FADS1 FADS3 FAF1 FAF2 FAM111B FAM124A FAM131A FAM131C FAM171A2 FAM180B FAM184A FAM24B FANCB FANCD2 FANCD2OS FANCE FANCG FANCM FARSB FASTKD5 FBL FBP1 FBXO27 FBXO45 FBXO46 FBXO48 FBXO5 FEN1 FHL2 FIGN FIGNL1 FIP1L1 FIZ1 FKBP1B FKBP4 FKRP FN3KRP FNDC5 FNDC8 FOXP4 FTSJ3 FUT1 FUT5 FUT8 FXR1 FYTTD1 GABPB1 GABRE GALT GANAB GARIN5A GDAP1L1 GDF1 GEMIN2 GEMIN4 GEMIN5 GEMIN7 GEN1 GFM1 GFOD1 GID8 GINS3 GLO1 GLRX5 GLS GMEB2 GMNN GMPS GNB3 GNB5 GNG3 GNGT1 GNL3 GNPDA1 GPATCH1 GPD1L GPN1 GPN3 GPR146 GPR173 GPR19 GPR20 GPR62 GPRIN1 GRAMD1A GRAPL GRID2IP GRPEL2 GRWD1 GSK3A GSTK1 GTF2E1 GTF2H4 GTPBP8 H2AZ2 HASPIN HAT1 HAUS1 HAUS2 HAUS5 HAUS6 HDAC1 HDAC2 HDAC3 HDAC7 HENMT1 HEPACAM HEXA HHEX HIPK4 HIRA HLTF HMGB1 HMGB2 HMGB3 HMGN1 HMGN2 HNRNPA0 HNRNPA2B1 HNRNPD HNRNPH3 HNRNPL HNRNPM HNRNPR HNRNPUL1 HOXA3 HP1BP3 HPDL HRNR HSD17B14 HSD17B4 HSF2BP HSP90AB1 HSPA4 HSPA9 HTATSF1 IGF2BP2 IL4I1 ILDR1 INCENP ING2 INTS13 IPO5 IQGAP3 IRAK1 IRF2BP1 IRF3 ISY1 ITFG2 ITM2B ITPKC ITPRIPL1 ITSN1 IWS1 KASH5 KATNA1 KCMF1 KCNA7 KCNG3 KCNIP3 KCNK6 KCNMB3 KCP KCTD1 KCTD17 KDM1A KDM2B KHDC1 KHDRBS1 KHSRP KIF13B KIF20B KIF22 KIF4B KIF7 KLC3 KLC4 KMT5A KMT5C KNTC1 KPNA4 KPNB1 KTI12 L2HGDH LDHB LEMD2 LENG9 LETM1 LIN54 LIPE LLPH LPCAT3 LPIN2 LRCH3 LRG1 LRP8 LRPPRC LRRC3 LRRC42 LRRC75A LRRCC1 LRRN2 LSG1 LSM11 LSM14A LSM2 LSM3 LSM5 LSM6 LSS LTV1 LURAP1L LY6K LYAR LYPD6B MACROH2A1 MAD2L1BP MAEA MAGEF1 MAMSTR MANSC1 MAP1LC3B MAP3K10 MAP6D1 MAPKAPK5 MAPRE1 MARK4 MARS2 MB21D2 MBOAT7 MCCC1 MCM7 MCM8 MCPH1 MDC1 MED10 MED25 MED29 MED6 MED8 MELTF MEN1 METTL6 METTL8 MFN1 MFSD2B MFSD6L MGLL MGME1 MIA2 MIEF1 MIMS1 MIX23 MLX MMACHC MMS22L MND1 MNMIP1 MOCS3 MORC2 MPV17L MRGBP MRM2 MRPL3 MRPL37 MRPL46 MRPL47 MRPS12 MRPS18B MRPS18C MRPS22 MRPS23 MRPS30 MRPS6 MRPS7 MRS2 MSH2 MSH6 MTA2 MTAP MTCL2 MTHFD1L MTRF1L MYBBP1A MYBL1 MYCL MYNN MYO15A NAA15 NAA50 NAB2 NADK2 NAE1 NAGLU NANP NARS2 NASP NAT10 NCAPD3 NCBP2 NDC1 NDRG2 NDRG3 NDUFAF4 NDUFB5 NDUFB6 NECTIN2 NEMP1 NEMP2 NFKBIB NFKBID NFS1 NFYC NGDN NHLRC1 NIF3L1 NIFK NIP7 NLRX1 NMU NOL10 NOL11 NOL6 NOM1 NONO NOP14 NOP56 NOX5 NR6A1 NRIP3 NRROS NSMF NSUN2 NUAK2 NUCLEOLIN NUDT19 NUFIP1 NUP107 NUP160 NUP188 NUP210 NUP35 NUP43 NUP50 NUP62 NUP85 OBI1 OLA1 OPA1 OPRL1 OR13A1 ORC3 ORC5 OTULIN OXNAD1 OXSR1 P2RX4 PABIR2 PAF1 PAK2 PAK4 PALB2 PANK2 PANK4 PAPSS1 PAQR5 PARP2 PARS2 PATL1 PAXIP1 PBX2 PCID2 PCMT1 PCNT PCYT1A PDCD10 PDCD11 PDCD2 PDCD5 PDCD7 PDE6B PDRG1 PDXK PDXP PES1 PEX5 PFAS PGAM5 PGBD1 PHF10 PHF13 PHF19 PHF5A PHGDH PHLDA3 PHLDB1 PHRF1 PHTF2 PHYHD1 PIGX PIK3CA PISD PITPNA PITPNB PLAA PLAAT1 PLCB4 PLCD3 PLCXD1 PLD3 PLEKHA8 PLEKHG2 PLEKHG4 PLEKHM1 PLEKHM2 PLEKHS1 PLK4 PLLP PLPP2 PNMA8B PNPLA2 POC1B POLA1 POLA2 POLD2 POLDIP2 POLE POLE3 POLH POLR1B POLR1G POLR2D POLR3B POLR3E POLR3G POP1 PPAT PPIL1 PPP1R12C PPP1R2 PPP1R2B PPP1R8 PPP2R1A PPP2R5D PPP5C PPRC1 PPT1 PPT2 PRELID2 PRELID3A PRIM2 PRKAB1 PRKD2 PRMT5 PRMT6 PROCA1 PRPF31 PRPF38A PRPS1 PRR11 PRR12 PRR19 PSIP1 PSMA2 PSMA6 PSMA7 PSMB2 PSMC2 PSMC3IP PSMC4 PSMD1 PSMD11 PSMD12 PSMD14 PSMD2 PSMD6 PSRC1 PSTK PTBP1 PTOV1 PTP4A3 PTPN3 PUS7 PWP1 PWP2 PXMP2 RAB22A RAB32 RAB39B RAD1 RAD18 RAD51C RAD54B RAD9B RAE1 RALA RANBP1 RANGAP1 RARA RASGEF1C RASL10B RBL1 RBM14 RBM15 RBM22 RBM28 RBMX RBMXL1 RBPMS RCC1 RCE1 RCL1 RDH13 RDM1 REEP4 RELT RETREG3 RFC1 RFC2 RFC5 RFT1 RGS3 RHNO1 RIOK1 RMI2 RNASE10 RNASEH1 RNASET2 RNF112 RNF135 RNF168 RNF26 RNF5 RPA1 RPA2 RPA3 RPF1 RPL7L1 RPP14 RPS16 RRM1 RRP1B RRP36 RSRC1 RTKN2 RTN2 RTN3 RTN4R RTTN RUBCN RUMY1 RUMY2 RUMY4 RXRB SAAL1 SACK1E SAE1 SAP30 SART3 SASS6 SBNO2 SC5D SCAF1 SCAF4 SCML2 SCNN1G SDHAF1 SEC61A2 SEH1L SEMA6C SEMA6D SENP1 SENP2 SENP3 SENP5 SEPHS1 SERBP1 SERINC2 SERPINA1 SERPINF2 SET SF3A3 SF3B2 SF3B6 SFMBT1 SFPQ SFXN3 SGCB SGSM1 SH2D4B SH2D5 SH3GLB1 SHKBP1 SIDT1 SIMC1 SIRT5 SIX5 SKAP1 SKIC2 SLBP SLC12A5 SLC15A2 SLC17A9 SLC25A23 SLC25A3 SLC25A53 SLC27A1 SLC29A1 SLC36A4 SLC44A3 SLC46A3 SLC48A1 SLC4A1AP SLC4A5 SLC5A1 SLC5A11 SLCO3A1 SMARCD1 SMC1A SMIM13 SMPD4 SMTNL2 SMU1 SNRNP40 SNRNP48 SNRPC SNRPD2 SNTA1 SNX33 SNX5 SOX12 SPACA4 SPACA6 SPATA2 SPRYD3 SRD5A1 SRD5A3 SRRM1 SRRT SRSF1 SRSF12 SRSF2 SRSF3 SRSF8 SRSF9 SSB STARD7 STAT6 STIP1 STN1 STOML2 STON2 STRAP SUCLG2 SUMF1 SUMF2 SUMO2 SUMO3 SUPT16H SUPT5H SUPV3L1 SUV39H2 SYMPK SYNCRIP TADA2A TADA2B TAF11 TAF4 TAF4B TAF5 TAF8 TARDBP TARS1 TBC1D17 TBC1D31 TBCB TBCCD1 TBL1XR1 TBPL1 TCF15 TCOF1 TCP1 TEAD2 TEAD4 TENT4A TEX10 TEX30 TFAP4 TFDP1 TFDP2 TFG TFRC TGIF2 THAP8 THBS3 THOC3 THOC5 THRB TIGD3 TIMCC TIMM21 TIMM8A TIPIN TK2 TMC4 TMCC2 TMED3 TMEFF1 TMEM101 TMEM131L TMEM144 TMEM147 TMEM185B TMEM214 TMEM229B TMEM41A TMEM9B TMIE TMSB15B TNFRSF10C TNK2 TOM1 TOMM40 TOMM70 TONSL TOP3A TOPBP1 TRA2B TRIM28 TRIM46 TRIM59 TRIT1 TRMT10C TRMT5 TRMT6 TRPV3 TSEN34 TSKU TSLIG3B TSN TSPAN9 TTC27 TTC4 TTC9C TTF2 TTI1 TTL TUBA1A TUBA1B TUBA1C TUBB TUBD1 TUBGCP3 TULP1 U2AF2 UBA2 UBE2R2 UBR7 UBXN2A UBXN7 UCKL1 UMPS UNC119 UNC13D UNG UPK3BL1 USF2 USP1 USP37 USP39 USP5 UTP18 UTP3 VASN VMA12 VPS33A VPS52 VSIG10L VTA1 WASF1 WBP11 WBP1L WDR12 WDR3 WDR33 WDR4 WDR43 WDR46 WDR5 WDR53 WDR62 WDR70 WDR76 WIPF3 WIPI2 WNK3 WRNIP1 WTAP WTIP XG XPO1 XPO5 XRCC1 XRCC2 XRCC3 XRCC5 XRCC6 XXYLT1 XYLB YBX1 YEATS2 YIF1B YRDC YTHDF1 YWHAQ YY1 ZBTB10 ZBTB2 ZBTB22 ZBTB24 ZBTB39 ZBTB7A ZBTB8B ZBTB9 ZC3H15 ZC3H18 ZC3H8 ZCCHC3 ZFP82 ZFYVE21 ZNF207 ZNF256 ZNF257 ZNF343 ZNF346 ZNF362 ZNF410 ZNF473 ZNF492 ZNF503 ZNF507 ZNF519 ZNF526 ZNF530 ZNF544 ZNF565 ZNF574 ZNF576 ZNF579 ZNF607 ZNF613 ZNF620 ZNF625 ZNF639 ZNF681 ZNF695 ZNF71 ZNF714 ZNF718 ZNF772 ZNF787 ZNF85 ZNF878 ZNF883 ZNF90 ZNF98 ZNG1A ZNG1B ZNG1F ZPR1 ZW10 ZYG11A

Column: aging-13-202417-s003.xls-Supplementary_Table_2-Unnamed_4
Caption: that correlated with tumor traits through co-expression network were also overlapped (Figure 3B and **Supplementary Table 2**)
Genes (42): ABCC5 ACACA ADIRF ASAP2 ATP7A C3orf18 CA3 CALCOCO2 CORO2A DDX19A DDX3X ENSA F8 FGD6 FMOD FOXA2 GAL3ST1 IDE LPAR6 LRFN4 LTBP3 MAP3K1 MPZL1 MYBL2 NMT2 NR4A1 NT5E OCLN PAWR POM121C PPIF ROR2 SELENOP SHC2 SLC25A10 SSPN TLE2 TMUB2 VILL ZNF302 ZNF34 ZNF506

Column: aging-13-202417-s003.xls-Supplementary_Table_2-Unnamed_5
Caption: that correlated with tumor traits through co-expression network were also overlapped (Figure 3B and **Supplementary Table 2**)
Genes (54): ACOX2 ACSL5 ATP11B CA11 CCN2 CD24 CEP68 CLIC4 CRBN DET1 DLX6 DUSP2 EGR1 EGR3 FANCL FAXDC2 FOSB GSTM1 GSTM2 HEMK1 ID3 IHH JUN KLF4 KLK11 LAD1 LRRC49 MSANTD2 MUC1 NR1H3 NR4A2 OGFOD3 PCF11 PDZRN3 PGAP6 PLAGL1 POGLUT1 PRNP PSAT1 PURA RBM4B RCBTB2 RUBCNL SCARA3 SSBP2 ST3GAL5 TBC1D8B TSPAN14 TXNIP WDR19 ZBED8 ZDHHC17 ZFP36 ZSCAN26

Column: aging-13-202417-s003.xls-Supplementary_Table_2-Unnamed_6
Caption: that correlated with tumor traits through co-expression network were also overlapped (Figure 3B and **Supplementary Table 2**)
Genes (132): ANLN ARHGAP11A ARHGEF18 ARHGEF39 ARRDC4 ARSD BEND3 BRIP1 CAVIN4 CBX3 CDC25B CDC7 CDCA2 CDCA5 CDK1 CDKN3 CDT1 CENPF CENPK CENPO CEP76 CEP85 CHAC2 CIP2A CKAP2L CMC2 CTSF DBF4 DCLRE1A DEPDC1B DHFR DIAPH3 DNA2 DNAJC11 DSCC1 DSN1 DVL3 E2F1 EIF2B5 ELOA ELOVL6 ESCO2 EXOSC9 EZH2 FOXRED2 GADD45B GAS2L3 GHDC HAUS8 HDHD5 HELLS HERPUD1 HPN IGIP KANSL2 KCNQ1 KIF18B KIF1A KNL1 KNSTRN KPNA2 LMNB1 LPCAT2 LRR1 LRRC20 LXN MASTL MCM5 MIS18A MTFR2 MTHFD2 MTIF2 NALF1 NCAPD2 NDE1 NEIL3 NOSIP NSD2 NUF2 NUP205 PAM PDCD2L PDSS1 PHKB PIF1 PKMYT1 PLK1 PNPT1 POC1A POLD3 PRRC2A RAB6B RASD1 RFWD3 RNFT2 RPL39L SACK1D SAPCD2 SBK1 SELENOI SFXN1 SGO1 SGO2 SKA2 SKA3 SLC16A10 SLF1 SMC2 SMC3 SMC4 SOWAHC SPC24 SRSF7 STEAP2 STMN1 TACC3 TBP TCF19 TICRR TIMELESS TMPO TOE1 UBE2T UHRF1 UTP4 ZFP69B ZNF239 ZNF367 ZNF662 ZNF879 ZNF93 ZWILCH

Column: aging-13-202417-s003.xls-Supplementary_Table_2-Unnamed_7
Caption: that correlated with tumor traits through co-expression network were also overlapped (Figure 3B and **Supplementary Table 2**)
Genes (312): A2M ABCA8 ABCG2 ACACB ACO1 ACP6 ACTA2 ACTG2 ACTN1 ADAMTS5 ADGRA2 ADGRL4 AEBP1 AKT3 ALDOA ANGPTL2 ANXA6 AOPEP APOD APOLD1 ARHGEF17 ARHGEF5 ARMCX1 ARTN ASPN ATXN1 BACH2 BHMT2 BLNK BMERB1 BNC2 C14orf132 C1R C1S C1orf216 C7 CALD1 CALHM2 CAND2 CAV1 CAVIN1 CBX6 CCND1 CD2AP CD320 CD93 CDC42EP3 CDH11 CDH13 CDIP1 CELSR2 CHN1 CHPT1 CHST3 CLEC2B CLIP3 CNN1 COL15A1 COL3A1 COL5A1 COL6A3 COPZ2 CORO2B COX7A1 CPQ CREB3L2 CRISPLD2 CSDC2 CTSK CTSO CUX1 CYP1B1 DAAM2 DBNDD1 DCHS1 DCN DENND2A DEPDC5 DEPTOR DIPK1A DLC1 DPP6 DPT DPY19L1 DPYSL2 DPYSL3 ECM2 EFEMP1 EFHD1 EHD2 EMILIN1 ENPEP EPPK1 ERBB2 EXT2 FAM114A1 FBLN1 FBLN5 FBN1 FBXL7 FBXO17 FILIP1L FLNA FNBP1 FOXJ2 FOXL2 FOXO1 FXYD6 FYCO1 GAB2 GABBR1 GAS1 GAS6 GDPD3 GDPD5 GEM GHR GJB1 GLT8D2 GNA14 GPRC5A GSDME HDHD3 HEBP1 HEG1 HEPH HIPK2 HOOK1 HOXD10 HOXD11 HOXD9 HSPB2 HTR2B IFFO1 IGF1 IL1R2 INPP5A IQSEC1 IRS2 ISLR ITGB1BP1 ITPKB JAM2 JAM3 KANK2 KCNH2 KCNMA1 KLF5 LAMA2 LBH LCN2 LDAH LDB2 LGALS1 LGMN LHFPL6 LIMS2 LMOD1 LOC728392 LRRC32 LRRC8E LYPD1 MAGEH1 MAN1C1 MAOB MAP7D1 MAPK10 MCAM MEF2C MFAP4 MLH1 MLLT11 MLPH MMP15 MMP2 MOXD1 MPRIP MRC2 MXRA7 MXRA8 MYLIP MYLK NAP1L3 NBL1 NCOA1 NDN NDNF NES NPR2 NR2F2 NTAN1 NXN OAT OGN OLFM1 OLFML1 OLFML2A OLFML3 OSBPL1A OSR2 P3H2 PAGE4 PAMR1 PARVA PBX3 PCK2 PCP4 PDE2A PDE8B PDGFRB PDGFRL PDLIM2 PEG3 PHLDA2 PHLPP2 PID1 PINLYP PKP3 PLA2G4C PLN PLPP1 PLPPR4 PLSCR4 PMP22 PODXL2 POGLUT2 PPP2R3A PRKD1 PRND PROS1 PTK7 PTN PTPRD PTPRF RAB31 RAMP1 RARRES2 RASL12 RCAN2 REEP1 RFTN1 RGL1 RGS2 RNF144A ROCK2 RTL8C RUNX1T1 SCG5 SERPINF1 SFRP4 SIN3B SLC11A2 SLC24A3 SLC2A1 SLF2 SMTN SNCAIP SNRK SOBP SOCS2 SPARC SPARCL1 SPINT1 SPP1 SRPX STAP2 STARD13 STK26 STON1 STX12 STXBP1 SV2A SYT1 TAF1C TAGLN TBX3 TCEAL4 TCF4 TGFB1I1 TGFB3 TGFBR3 THBS1 THEM6 TIE1 TIPARP TM7SF2 TMEM204 TMEM43 TMPRSS3 TMPRSS4 TNS2 TPM1 TPM2 TPST1 TRIB3 TRO TRPC1 TSPYL5 TTC23 UIMC1 USP11 VCL VSTM4 VWA1 VWF WNT2 WWOX XYLT1 ZBTB20 ZCCHC24 ZDHHC14 ZKSCAN7

Column: aging-13-202417-s003.xls-Supplementary_Table_2-Unnamed_8
Caption: that correlated with tumor traits through co-expression network were also overlapped (Figure 3B and **Supplementary Table 2**)
Genes (104): ACSF2 ATP5MC3 C1QBP CBS CBX5 CCDC86 CCNB2 CDC25C CDCA4 CELSR3 CHAF1A CHEK2 CKAP2 COPS3 CSTF2 CX3CL1 DCTPP1 DHCR7 DNAJA1 DNM1L DNMT3A ECT2 EEF1E1 EFNB2 ERF EXO1 FANCC FUT3 G3BP1 GABARAPL2 GADD45G GART GINS2 GLOD4 GPI GTF3C2 GTPBP4 HDAC5 HNRNPUL2 HSPD1 IMMT KLHL24 KPTN LIG1 LIN37 LRRC8D MCM2 MCM3 MCMBP MRPL11 MTHFD1 NINL NIPSNAP1 NME6 NUDT15 NUP37 NUP88 NUP93 PAICS PBXIP1 PCNA PNO1 POLD1 POLE2 POLQ PPA2 PRIM1 PRKCI PRMT1 PRPSAP1 PSMA1 PTPN2 RAN RBBP4 RFC3 RNASEH2A RTF2 SARS2 SGCE SHCBP1 SKA1 SKP2 SLC22A17 SLC25A5 SLC29A2 SLPI SNRPD1 SPDEF SPHK2 SRPK1 TBC1D2 TDP1 TEAD3 TIMM50 TMEM106C TMEM97 TOMM22 TRAIP TRIP13 TSR1 UBE2S VRK1 WDHD1 YPEL5

Column: aging-13-202417-s003.xls-Supplementary_Table_2-Unnamed_9
Caption: that correlated with tumor traits through co-expression network were also overlapped (Figure 3B and **Supplementary Table 2**)
Genes (28): ASXL1 BLMH C3 CDKN1B CREB3L1 ETV6 FAM216A FUT2 HMGA1 IGFBP4 IPO4 KRT7 LSR MAP3K12 PAX8 PDPN RABAC1 RASIP1 RBM42 REPS2 SH2D4A SLC16A1 SPINT2 TATDN2 TCFL5 TMEM63A UBE2I UVRAG

Column: aging-13-202417-s003.xls-Supplementary_Table_2-Unnamed_10
Caption: that correlated with tumor traits through co-expression network were also overlapped (Figure 3B and **Supplementary Table 2**)
Genes (15): AMT ARHGAP10 BIRC5 CBX7 CCN1 CXCL12 DNAJC12 GNG11 INPP5F LYPLA2 ME3 MTMR11 MYO15B SATB1 WT1

Column: aging-13-202417-s003.xls-Supplementary_Table_2-Unnamed_11
Caption: that correlated with tumor traits through co-expression network were also overlapped (Figure 3B and **Supplementary Table 2**)
Genes (99): APOBEC3B ASF1B ASPM ATAD2 AUNIP AURKA AURKB BLM BORA BRCA1 BRCA2 BUB1B CCDC85C CCNA2 CCNB1 CCNE1 CCNF CDC20 CDC25A CDC45 CDC6 CDCA3 CDCA8 CENPA CENPE CENPN CEP55 CHAF1B CHEK1 CKAP5 CKS1B DEPDC1 DLGAP5 DTL DVL2 E2F8 ERCC6L ESPL1 FANCA FANCI FOXM1 GINS1 GINS4 GPSM2 GTSE1 H2AZ1 HJURP HMMR HNMT KIF11 KIF14 KIF15 KIF18A KIF20A KIF23 KIF2C KIF4A KIFC1 LMNB2 MAD2L1 MCM10 MCM4 MCM6 MELK MKI67 NCAPG NCAPG2 NCAPH NDC80 NEK2 NOLC1 OIP5 ORC1 PARPBP PBK PCLAF PIMREG PRC1 PTTG1 RACGAP1 RAD51 RAD51AP1 RAD54L RECQL4 RFC4 ROBO3 RPP40 RRM2 SHMT2 SPAG5 SPC25 SPDL1 STIL TK1 TOP2A TPX2 TTK TYMS ZWINT

Column: aging-13-202417-s003.xls-Supplementary_Table_2-Unnamed_13
Caption: that correlated with tumor traits through co-expression network were also overlapped (Figure 3B and **Supplementary Table 2**)
Genes (14): ARMC8 CEBPG DENND2B DHCR24 EFEMP2 EFS FUCA1 HDGF IGFBP6 PXDC1 STEAP1 TNFSF13 TUBB6 WFDC2

Column: aging-13-202417-s003.xls-Supplementary_Table_2-Unnamed_14
Caption: that correlated with tumor traits through co-expression network were also overlapped (Figure 3B and **Supplementary Table 2**)
Genes (32): ABCF1 ABCF2 ABCG1 ACE ACOT7 ALDH1B1 ALG2 ALKBH1 ANAPC1 ANKLE2 ANKRD13B ANKRD27 ARHGAP10 ASCC1 BIRC5 CCN1 CXCL12 GNG11 LYPLA2 MUC1 MYO15B NUSAP1 PLS1 PPIF PRRC2A SOWAHC TICRR TMEM237 TROAP UBE2C VAMP8 WT1
